Paper: PMC11850823 (part 1 of 3)
Gene lists read by software from the paper's tables and supplementary files (Rummagene). Names were converted to human gene symbols, whatever the organism studied; row order is not kept.

Column: 41467_2025_56715_MOESM2_ESM.csv--Supplemental_Dataset_1_List_of_genes_within_each_WGCNA_module
Genes (383): ABCA7, ACTR2, ADAM9, ADGRL3, ADNP, AIMP2, AIP, AKR1B10, ALDOA, ALDOC, AMDHD1, AMMECR1L, APBB2, APEX1, ARAP2, ARF3, ASPSCR1, ATG12, ATOX1, ATP5F1E, ATP5MC2, ATP5MG, ATP6V0A1, ATP6V0D1, ATXN2L, AXL, BAK1, BAX, BCL6, BCL7B, BICD1, BLOC1S5, BOD1, BRI3, BTD, BTF3, BTRC, BZW2, CA10, CAD, CASK, CAT, CBLL1, CCT3, CCT4, CDKAL1, CES1, CFL1, CGNL1, CHI3L1, CIAO2B, CIB1, CILK1, CLK1, CLPX, CMC4, CNBP, COPS4, COPS7B, COPZ1, COX7A1, CPE, CSNK2B, CSTF1, DDX39A, DDX6, DERPC, DESI1, DIMT1, DNTTIP1, DPM2, DSEL, DYNC1I2, DYNLL1, ECI1, ECI2, EDF1, EED, EEF1B2, EEF1G, EIF2AK3, EIF2B5, EIF3F, EIF3K, EIF4A1, EIF6, EMC10, EMC8, EPB41L4A, ERP29, EVI5, EXOC2, FAT1, FAU, FIS1, FKBP1A, FKBP3, FLAD1, FOXP1, FXYD1, G6PC3, GABARAP, GABBR1, GGA1, GOLGA3, GOSR1, GPAT4, GPI, GSN, GSS, GSTP1, GTF3C6, HAPSTR1, HAX1, HDAC9, HDHD5, HIVEP2, HMGB1, HNRNPD, HNRNPU, HNRNPUL2, HOMEZ, HSF2, IDH3G, IGBP1, IL20RA, ILK, IRF3, KATNIP, KDM6A, KIFC3, KLC4, KRTCAP2, LAMTOR2, LAMTOR4, LETMD1, LGMN, LMAN2, LPCAT3, MACF1, MAD2L1BP, MAML3, MARCHF1, METTL17, MIDN, MON2, MPDU1, MPDZ, MRPL24, MT3, MTA3, MTCL3, MTFR1L, MTMR9, MYBPC1, NACA, NADSYN1, NAV1, NDST3, NDUFA10, NDUFB9, NENF, NICN1, NOL9, NOTCH1, NUDT3, OLA1, OLFM2, OST4, OTUD7A, P4HB, PANX2, PCBP4, PCDHB10, PCYT1B, PFDN5, PHB1, PHF1, PHLDA1, PI4KB, PIGM, PIH1D1, PIK3CD, PIP4P1, PLCL2, PNKD, POLDIP3, POLR1D, POLR2G, PPA1, PPIB, PPP1R13B, PPP5C, PRDX6, PRICKLE4, PRKAR1A, PRKRA, PRR13, PRTFDC1, PSIP1, PSMA2, PSMB2, PSMG1, PTPRE, PXMP2, PYM1, RABEP2, RABGEF1, RACK1, RAF1, RALGAPA1, RAPGEF2, RBM26, RBM6, RBP7, RBX1, RC3H1, RETREG2, RIC8A, RIMS2, RMND5B, RNF11, RNF181, RNF38, RNF5, ROMO1, RPL10, RPL10A, RPL12, RPL13, RPL13A, RPL17, RPL18, RPL19, RPL23, RPL23A, RPL24, RPL26, RPL27, RPL3, RPL30, RPL31, RPL32, RPL34, RPL35, RPL35A, RPL36, RPL38, RPL39, RPL5, RPL6, RPL7A, RPLP1, RPLP2, RPN1, RPS11, RPS12, RPS13, RPS14, RPS16, RPS17, RPS19, RPS20, RPS21, RPS23, RPS24, RPS26, RPS27, RPS27A, RPS28, RPS29, RPS3, RPS3A, RPS4X, RPS5, RPS7, RPS8, RPS9, RPSA, RRAGA, RRP1, SAMD12, SCAF4, SCAMP3, SDF2, SH3BP5L, SHISA9, SKIC2, SLAIN2, SLC25A26, SLC26A6, SLCO3A1, SLIRP, SMARCA4, SMARCAL1, SMDT1, SMG9, SMIM14, SNRNP70, SPRYD4, SPSB3, SRCAP, SRP72, SRSF4, SSR2, SSR4, ST13, STARD7, STK16, STMN1, STMN3, STRC, SUMF2, SURF1, SYAP1, TADA2B, TAF10, TAFAZZIN, TBC1D16, TCERG1, THOC5, THYN1, TIMM8B, TLE3, TM7SF2, TMCC2, TMED9, TMEM106C, TMEM131, TMEM14A, TMEM151B, TMEM175, TMEM203, TMEM219, TMEM258, TMEM50A, TMEM59, TMSB4X, TNIP2, TNXB, TOMM7, TPRG1L, TRAPPC6B, TRMT112, TRUB2, TSR2, TTI1, TXNDC12, UBA52, UBAP2, UBE2E3, UBE2L6, UBL5, UFC1, UNKL, UPF3B, UQCC2, UQCRC1, USP19, VPS28, VWA5A, WAC, WDFY1, WDR36, WDR44, WDR46, WIPF2, WLS, WNK2, WRNIP1, XRCC6, YJEFN3, YKT6, ZBTB4, ZBTB7A, ZC3H10, ZCWPW1, ZFAND2B, ZNF33A, ZNF410, ZNF511, ZNF711, ZNHIT3

Column: 41467_2025_56715_MOESM2_ESM.csv--Unnamed_1
Genes (685): AACS, AAMP, AAR2, ABCF1, ABHD12, ABI2, ACADSB, ACO2, ACSL3, ACSM5, ACVR2A, ADAM15, ADGRF3, ADPRS, AFTPH, AGPAT1, AHCYL2, AHI1, AK3, AKIP1, AKR1B1, AKT1S1, AKT3, ALKBH7, ALS2, ANAPC1, ANK3, ANKRD17, ANKRD39, ANP32A, ANP32E, AP1G1, APBB1, APBB3, APEX2, API5, APPL1, ARF5, ARF6, ARFGAP2, ARHGAP1, ARHGEF12, ARL2, ARL2BP, ARL8A, ARMC1, ARMC6, ARMCX2, ARPC2, ARSA, ASAP3, ATG4B, ATM, ATP13A1, ATP5F1D, ATP5MC1, ATP9A, ATRX, AVPI1, AXIN1, B4GALT4, BAG5, BCAT2, BCKDK, BCL7C, BIRC2, BNIP2, BOP1, BPHL, BRD2, BRWD3, C2CD5, CAAP1, CACNG2, CAPRIN1, CAPZA1, CARS1, CC2D1B, CCDC142, CCDC82, CCNA1, CCNG2, CCSAP, CCT7, CD320, CDC34, CDC37, CDC73, CDH10, CDIPT, CDK13, CDK17, CDK2AP2, CDK5RAP3, CDYL, CENPV, CEP104, CEP250, CEP70, CERS2, CHD2, CHIC1, CHID1, CHKB, CHP1, CHPF2, CIAO3, CIAPIN1, CLDN15, CLN3, CNOT4, CNTNAP4, CNTRL, COG2, COL4A5, COLGALT1, COMMD9, COPE, COPS6, COPS8, COQ4, COQ5, CORO7, COX8A, CPSF4, CRADD, CRAT, CREB1, CREB3, CREB5, CREBBP, CRELD1, CSDE1, CSNK1E, CTSD, CUL5, CUL9, CWF19L1, CZIB, DAGLB, DAZAP1, DCAF15, DCTN3, DCTPP1, DDRGK1, DECR1, DEDD2, DEF8, DESI2, DGKE, DGUOK, DIPK1B, DIRAS1, DNAJB12, DNAJC15, DNPEP, DOK6, DOLPP1, DONSON, DPAGT1, DPH2, DPP3, DRC8, DXO, DYNLRB1, ECE1, EEA1, EEF1A1, EFEMP2, EIF2AK2, EIF3A, EIF4A3, EIF4H, ELAC2, ELL2, ELOB, EMG1, EP300, EPM2AIP1, EPN2, EPS15, ERCC1, ERGIC3, ERMAP, ESCO1, ETHE1, ETNK1, EXOSC4, EXOSC5, EXT2, EZR, FADS2, FAH, FAIM2, FAM156A, FAM177A1, FAM53C, FAM76A, FAM89B, FASTK, FBXO11, FBXO44, FBXW2, FBXW8, FDPS, FERMT2, FHIP2B, FLOT1, FLYWCH1, FN3KRP, FNBP1L, FRA10AC1, GABARAPL2, GALNT1, GALNT10, GALNT6, GARNL3, GGNBP2, GMCL1, GNAQ, GNB2, GNE, GPAA1, GPATCH11, GPM6A, GPRIN3, GRB2, GRIPAP1, GRM5, GRPEL1, GSK3B, GTF2F2, GZF1, HAGH, HDAC11, HDDC3, HDHD3, HEATR5B, HEBP1, HEXIM1, HGS, HIGD2A, HINT2, HLTF, HNRNPM, HNRNPR, HPS1, HR, HSD17B10, HSP90B1, HSPA4, HTRA2, ICE1, IDH3B, IFI27L2, IGFBP6, IK, IMMT, IMP3, INO80B, INO80E, INTS3, INTS5, INTS9, IPO7, IRAK1, IRS2, ITM2C, ITSN1, ITSN2, JAGN1, JMJD8, JTB, KANSL3, KAT6B, KBTBD2, KCND2, KIAA0232, KIAA0319L, KIDINS220, KIF5C, KLHDC8B, KLHL11, KLHL25, KLHL8, KMT5B, KPNA3, KXD1, LARP4B, LHFPL6, LHPP, LRP12, LRRC66, LRRK1, LRRN1, LSM10, LSM4, LSS, LUC7L2, LZTR1, MAN1A1, MAN1C1, MAP4K3, MAPKAP1, MARCHF2, MARS1, MASP1, MAST4, MATR3, MBLAC2, MCUR1, MDH2, MED1, METTL25B, METTL26, METTL3, MFAP3L, MFGE8, MGAT4B, MGMT, MIB1, MICAL1, MICOS13, MIER2, MIGA1, MIOS, MKS1, MMUT, MPHOSPH10, MPND, MRPL11, MRPL43, MRPL45, MRPL49, MRPS18A, MRPS33, MSMO1, MT1E, MTA2, MTG2, MTHFD2, MTMR3, MTRF1L, MYO10, NAA30, NAMPT, NAXE, NBN, NCAM2, NCOA3, NCSTN, NDRG3, NDRG4, NDUFA11, NDUFB2, NFATC2IP, NFRKB, NIFK, NINJ1, NINJ2, NIP7, NIT1, NLRX1, NMT1, NNAT, NOL7, NOM1, NOSIP, NRAS, NT5DC2, NTHL1, NTMT1, NTSR2, NUCKS1, NUCLEOLIN, NUDT12, OSTM1, OTUD6B, PALM2AKAP2, PAPSS1, PCDHB4, PCNP, PCSK7, PDPN, PDZRN4, PEBP1, PEX10, PEX14, PEX5, PFKFB4, PGAP3, PGRMC2, PGS1, PHC3, PHKA1, PHKG1, PHPT1, PHYHD1, PHYHIPL, PIGO, PIGS, PIGU, PIP4K2C, PKN1, PKN2, PLCG1, PLCL1, PLD2, PLPP7, PLXDC2, PMVK, PNP, POLD2, POLD4, POLR1C, POLR2F, POLR2I, POLR3E, POLR3H, POMGNT2, PPM1A, PPM1J, PPME1, PPOX, PPP1R3F, PPP1R3G, PPP2R2A, PPP4C, PPP6R2, PRADC1, PRC1, PREB, PRELP, PRNP, PRP4K, PRPF40B, PRPSAP1, PRSS53, PSEN2, PSENEN, PSMA5, PSMB6, PSMD13, PSMD3, PSMF1, PTBP2, PTEN, PTGES3, PTOV1, PTX4, PUF60, PYGM, RAB11FIP2, RAB24, RAB35, RAB3IP, RAB5A, RAB5C, RABAC1, RABEPK, RABGAP1L, RAD23B, RAD54L2, RANBP2, RASA2, RASSF1, RBM27, RBM34, RBM42, RBSN, RER1, RFWD3, RHBDD3, RILPL1, RLIM, RMDN1, RNF10, RNF111, RNF126, RNF167, RNF168, RNF187, RNF215, RNF25, RNF31, RNF6, RPE, RPL8, RPRD1A, RRM1, RRP9, RRS1, RUNDC3A, S100A16, SAR1B, SBF1, SBNO1, SCARA3, SCTR, SEC11A, SEC24A, SEC24B, SEC31B, SELENOF, SELENOO, SEPTIN7, SERBP1, SERINC3, SERPING1, SETBP1, SETDB1, SGTB, SHARPIN, SLC15A2, SLC15A4, SLC25A35, SLC25A38, SLC25A51, SLC25A6, SLC26A11, SLC29A3, SLC35A2, SLC35A5, SLC38A10, SLC38A12, SLC38A9, SLC39A13, SLC39A7, SLC68A1, SMAD3, SMAD5, SMARCA5, SMIM15, SMIM5, SNAPIN, SND1, SNF8, SNTA1, SNX19, SOCS5, SP4, SPATA2, SPG7, SPOP, SPRED1, SPTY2D1, SRGAP1, SRSF9, ST3GAL3, ST6GALNAC4, STK11IP, STK25, STOML1, STUB1, STX12, STX5, SUGP2, TAB1, TAF9B, TARS3, TBC1D22A, TBCB, TBL2, TCEAL9, TENT4A, TGS1, THUMPD1, TIGD7, TIMM10, TIMP1, TK2, TLCD4, TM9SF1, TMBIM4, TMED1, TMED3, TMEM106B, TMEM147, TMEM179, TMEM179B, TMEM33, TMEM47, TMEM62, TMEM80, TMEM94, TMPRSS5, TNNT1, TOP1, TOP1MT, TOPBP1, TOPORS, TPD52L2, TPPP3, TPRA1, TRA2A, TRA2B, TRAF3IP2, TRAPPC2L, TRAPPC5, TRIM14, TRIM23, TRIM32, TRIM44, TRNT1, TRPM7, TSC22D2, TSG101, TSSC4, TST, TTC3, TTLL3, TTLL4, TUT1, TWF2, TXLNG, UBA7, UBAP2L, UBE2H, UBL7, UBTD1, UBXN7, UEVLD, UGDH, UGP2, UNG, UPF2, USP16, USP40, USP53, USP6NL, VARS2, VCPIP1, VEGFA, VPS18, VPS4A, VPS4B, VPS51, VSIR, VTI1A, WASL, WBP1, WBP11, WDR24, WDR26, WDR48, WDR5, WWP1, YIF1A, YIF1B, YIPF2, YIPF6, YME1L1, YTHDF2, ZBTB22, ZBTB3, ZBTB6, ZC2HC1A, ZCCHC10, ZDHHC24, ZFP30, ZFP36, ZFP90, ZFYVE21, ZHX1, ZMPSTE24, ZMYM2, ZMYM4, ZNF16, ZNF3, ZNF346, ZNF354C, ZNF428, ZNF43, ZNF510, ZNF514, ZNF655, ZNF687, ZNF706, ZNF76, ZNF770, ZNF827, ZNF92, ZNHIT1, ZNHIT6, ZRANB2

Column: 41467_2025_56715_MOESM2_ESM.csv--Unnamed_2
Genes (565): ABHD10, ABLIM3, ACLY, ACP6, ACY1, ADAM23, ADK, AGFG2, AGO1, AGTPBP1, AHNAK2, AHRR, AIFM2, AKAP17A, ALDH3B1, AMOTL2, ANAPC4, ANK2, ANKH, ANKRD27, ANKRD29, ANKS3, ANO6, ANXA11, AP3S2, APC, APIP, APLP2, ARGLU1, ARL3, ARL9, ARMC12, ARNT2, ARPC5L, ASAH2, ASB6, ASNS, ASPH, ATP1B1, ATR, ATRNL1, B4GALT2, BAG3, BANP, BHLHE40, BOK, BRD9, BRINP3, BRWD1, BTBD10, BUD13, BUD31, C1QL2, CABP1, CACNA2D3, CAMK2G, CAND1, CAPN1, CAPN10, CAPN2, CAPRIN2, CAPZA2, CBLN1, CBX6, CCDC6, CCDC92, CCSER2, CD164, CD4, CD82, CDC123, CDCA7L, CDK20, CDK7, CDS1, CECR2, CELF1, CEP126, CHN2, CHST10, CLINT1, CLN8, CNN2, COA4, COG5, COQ6, COTL1, CPNE3, CPNE7, CPT1A, CS, CSNK2A2, CUX1, CYB5R1, CYCS, CYRIB, CYTH1, DAAM1, DARS1, DAXX, DCAF5, DDIT4, DDX1, DDX47, DENND3, DENND4B, DEXI, DICER1, DLST, DMAC1, DMAC2L, DMXL1, DNAJC21, DNASE1L2, DNMBP, DOCK11, DSTYK, DUSP22, DVL1, DYNLT3, DYRK1A, DYSF, ECPAS, EEF1A2, EEF1AKMT1, EFHD2, EIF4E, EIF5A2, ELF1, ELK1, EMB, EML1, ENDOD1, ENTPD3, ENTREP3, EPB41L1, EPC1, EPDR1, EPN3, EPRS1, ESRRG, EYA1, FABP3, FABP5, FAF1, FANCC, FASTKD2, FASTKD5, FBF1, FBN1, FBXL14, FBXO10, FBXO21, FCF1, FCGR1A, FGF11, FGF9, FMR1, FOLH1, FOXK2, FOXO4, FRMD4B, FRMPD3, FRYL, FTSJ1, FUNDC1, FXR2, GABRA2, GABRB1, GABRG1, GADD45A, GARS1, GBE1, GDAP1, GHITM, GIGYF2, GLB1, GLRX, GLRX3, GMEB2, GMPR, GNG4, GPATCH1, GPC1, GPCPD1, GPN3, GPT, GREM2, GSPT2, GSTT2B, GTF2H4, GTF3C3, H2AZ2, HARS1, HAT1, HDAC5, HDAC6, HERC2, HERC3, HEY1, HIRA, HMOX1, HNRNPK, HOXD1, HSD17B4, HSD17B6, HSPA12A, HSPB6, IARS1, IARS2, IDH1, IDH2, IFIT3, IFT172, IL13RA1, IMP4, IMPDH1, INPP5E, INTS4, INTS7, IPO9, IRAK2, ISCA2, JAK1, JAKMIP1, KANK4, KARS1, KCNAB1, KCNC2, KCNC3, KCNS3, KCTD11, KCTD14, KCTD9, KDM3A, KDM3B, KDM5A, KDM5B, KIF21A, KIF2A, KIF3A, KIF3C, KIF5A, KIFAP3, KLC2, KLHL20, KRI1, LDB3, LDHD, LIAS, LIN52, LNPK, LOXL3, LPL, LRPPRC, LRRC49, LYPD6, MAN2B2, MAP1A, MAP1B, MAP1LC3B, MAP6, MCAM, MCU, ME1, ME3, MEAK7, MED6, MFF, MGAT1, MICU1, MICU3, MINDY3, MMD2, MPP1, MPZL1, MRPL15, MRPL22, MRPL37, MRPL44, MRPS22, MRPS27, MRPS28, MSL3, MTCH2, MTMR4, MTO1, MTPN, MUS81, MYH10, MYLIP, MYO16, N4BP2L2, NADK, NAP1L4, NARS2, NAV2, NBAS, NCK1, NCKAP1L, NCOA5, NCOR1, NDEL1, NDUFAF6, NDUFAF7, NEFH, NEFL, NEFM, NFS1, NLGN4Y, NLK, NME6, NOP10, NPRL3, NR2F1, NRG1, NTNG2, NUMB, NUP214, NUP62, NUTF2, NVL, OSBPL6, OSBPL7, P2RX7, PACSIN3, PALS2, PAN2, PARP6, PCCA, PCDHAC2, PCMT1, PDCD6IP, PDE6D, PDGFRB, PDHA1, PDIA4, PDRG1, PDSS2, PELP1, PHACTR3, PHGDH, PHKA2, PI4K2A, PIGG, PIP5K1A, PITPNB, PITRM1, PLBD2, PLCD1, PLEC, PLEKHA7, PLPP6, PNPLA6, POGK, POGZ, POLE4, PPIP5K2, PPP4R4, PPTC7, PQBP1, PRDX5, PRKAB2, PRMT3, PRUNE2, PSMD12, PSRC1, PTP4A1, PVALB, PVR, PWP2, RAB11FIP5, RAB3D, RAB6B, RADX, RANBP3, RAPGEF1, RARS1, RASGRP2, RBM5, REXO2, RHEB, RHOG, RIMKLA, RIT1, RLF, RNASE6, RNF103, RNF114, RNF135, RPA2, RPL27A, RPRD2, RPS6KA3, RRAGD, RRP1B, RSRP1, RTCA, RTF2, RUFY3, SACM1L, SACS, SALL2, SAMHD1, SANBR, SARS1, SART3, SCN4B, SCN8A, SCRG1, SDHA, SDHD, SEC61A1, SECISBP2, SEMA6D, SEMA7A, SERINC5, SERPINF1, SGF29, SGK1, SGPP2, SH3GL2, SHQ1, SIKE1, SLC19A2, SLC20A1, SLC25A13, SLC25A25, SLC25A32, SLC30A5, SLC35B3, SLC35E4, SLC39A14, SLC66A2, SLC8A2, SLIT2, SLITRK5, SLURP2, SMS, SMYD2, SNN, SNRK, SNRNP40, SNU13, SOAT1, SOX10, SPATS2, SPECC1, SPEG, SPIRE2, SPTAN1, SRGN, SRPK1, SRPK2, SRRM2, SRSF8, SRXN1, ST3GAL4, STK24, STMN2, STN1, STXBP5L, SUDS3, SUPV3L1, SV2B, SV2C, SYT2, SYT3, TARBP1, TBC1D17, TBC1D19, TBC1D4, TBCC, TBP, TCOF1, TEDC1, TIAL1, TIMM10B, TIMM21, TLE1, TM6SF1, TMBIM6, TMED5, TMEM101, TMEM132B, TMEM163, TMEM185B, TMEM86A, TMTC3, TP53BP2, TPP2, TRAF3, TRIM37, TRIM4, TRMT10C, TRNP1, TRPM2, TSPAN13, TTC1, TTC4, TTYH2, TUBA4A, TUBGCP3, TUBGCP6, TUT4, TXNL1, TYW5, UBE2E1, UBE2I, UBE2J1, UBN1, UBXN8, UCHL1, UCK2, UQCC1, UQCC5, USO1, USP21, USP25, USP33, USP8, UTP18, UTRN, UVRAG, VAMP1, VASP, VDAC1, VDAC2, VDAC3, VPS26A, VPS35, VPS36, VPS37C, VSNL1, WDR17, WDR41, WDR62, WRN, XPR1, YARS2, YPEL5, YWHAG, ZBED4, ZBTB12, ZBTB7C, ZC3H7A, ZDHHC9, ZFP82, ZMAT3, ZNF121, ZNF213, ZNF331, ZNF395, ZNF398, ZNF420, ZNF445, ZNF513, ZNF577, ZNF595, ZNF652, ZNF77, ZNF79, ZNF804A, ZNF84, ZSWIM9

Column: 41467_2025_56715_MOESM2_ESM.csv--Unnamed_3
Genes (227): ABR, ADARB1, ADD2, ADIPOR2, ADNP2, AKAP3, AMIGO1, ANKRD52, ANP32B, AP2A1, APBA1, ARHGAP35, ARHGEF17, ARHGEF9, ARMCX4, ASAP2, ASIC1, ATCAY, ATP2A2, ATP8A2, ATPSCKMT, B4GALT5, BAZ1A, BRI3BP, BSN, BTBD3, BTBD9, CACHD1, CACNA1B, CACNA2D1, CACNA2D2, CAMTA1, CCDC13, CCDC93, CD46, CD99L2, CDC42EP1, CDS2, CENPB, CEP192, CHCHD3, CIT, CLASP1, CLIP1, CLSTN1, CLSTN3, CLTC, CMIP, CNTN1, CNTN6, CNTNAP2, CRY2, CTIF, CWC25, CWC27, CYFIP2, CYRIA, DAB2IP, DAZAP2, DDB1, DIAPH1, DIP2C, DISP2, DLG3, DNAJC16, DNAJC5, DNM1, DNM3, DOCK3, DSCAM, DYNC1H1, DYNLT1, EFR3B, EIF4G3, ELAVL2, EPHA10, EXOC8, FAM107B, FAM234B, FBXL17, FBXO2, FBXO33, FRS2, FSTL5, FUNDC2, G3BP2, GABRA1, GATAD1, GCSH, GLA, GLS, GNAL, GNG5, GRAMD1B, GRIK4, GRIN2D, GUCY1B1, HNRNPAB, HTT, IL17RA, INTS14, IPO11, IQSEC1, KCNB1, KCNH2, KIAA0513, KIAA1549L, KIF3B, KPNA2, KPNA6, LAPTM4A, LDLRAD4, LHFPL4, LMTK2, MAP2, MAPT, MARF1, MAST1, MFSD6, MINK1, MRPL53, MT-CO1, MT-CO3, MTURN, MYL12B, MYT1L, NAF1, NBEA, NDUFS1, NFKBIB, NFKBIE, NMNAT2, NOP9, NRIP3, OCRL, PAAF1, PAFAH1B1, PCDH7, PCLO, PDCD4, PDCD7, PDPK1, PGM3, PHF24, PHF5A, PHLPP2, PI4KA, PJA2, PLEKHB2, PLEKHM3, POLR3A, PPM1H, PPP1CB, PPP1R12B, PPP1R9A, PPP3CA, PPP4R3B, PTN, PTPMT1, PTPN4, PTPRN2, PTPRU, RAB33A, RABGGTA, RAP1GDS1, RBM41, RBMX2, RHOA, RIMS3, ROBO2, RPL22, RPN2, RTL5, RUSC1, SCAMP1, SCRN1, SEC13, SEC23IP, SF3B6, SIK2, SIN3B, SIRT2, SLC36A1, SLC43A2, SLC49A4, SLC7A14, SLIT1, SMAD9, SMIM13, SNAP23, SNX9, SPOCK2, SPTBN2, SRARP, SRF, ST8SIA1, STX1B, SYBU, TBC1D30, TBC1D9, TBCK, TCAF1, TCF20, TENM3, TENM4, TGIF1, TMEM134, TMEM63C, TMX4, TOM1L2, TPT1, TRIM41, TRO, TSC22D1, UBASH3B, UBE2O, UBFD1, UNC13A, UNC5A, UNC80, URI1, USP7, VPS33A, WDR7, YTHDC1, ZDHHC7, ZFP41

Column: 41467_2025_56715_MOESM2_ESM.csv--Unnamed_4
Genes (129): AKAP7, ARL14EP, ARMC10, ARMCX1, BIRC5, BLTP3A, BSDC1, CALM1, CBY1, CCDC181, CCDC186, CCDC43, CCDC90B, CDK16, CEP57, CEP68, CLCN4, COX15, CSRNP1, CYLD, DDX50, DERL2, DNAJB11, DNAJB4, DNAJC10, DOP1A, E2F6, EAPP, EDEM2, EFHD1, EIF3G, EMC2, ERGIC2, ESD, ESYT2, ETS2, FBXL2, FEM1B, FITM2, GPS2, HAUS7, HDGFL3, HNRNPH2, IFT38, IFT57, IWS1, JPT1, KCTD2, KHDRBS1, LRRC40, MAK16, MEAF6, METTL9, MFAP1, MIEF1, MKRN1, MMD, MNAT1, MRPL42, MRPS14, MRPS30, MTIF2, NAA35, NCOA4, NCOR2, NDUFA6, NDUFC2, NFKB1, NFYB, NOC3L, NSA2, OFD1, OGDH, OPTN, OSCP1, PDCL, PLA2G15, POLG, PPP1R15B, PRKAR1B, PRSS55, PTPRJ, QARS1, RCC2, RETREG1, RHNO1, RNF144B, RPGRIP1L, RPL4, RRP15, RUVBL1, SART1, SFPQ, SIPA1L1, SLBP, SNW1, SOCS6, SPCS1, SRP14, SRSF10, SRSF6, ST7L, TAF5L, TFCP2, THAP6, THUMPD3, TM7SF3, TMC7, TRMT1L, TTC14, TTLL1, TXLNA, UBE2B, UBTF, UFM1, VEZT, WASF1, WASHC5, WDR55, XYLT1, ZBTB5, ZC3H11A, ZCCHC17, ZCCHC7, ZNF512, ZNF749, ZNF75A, ZNF830, ZSWIM1

Column: 41467_2025_56715_MOESM2_ESM.csv--Unnamed_5
Genes (109): ABHD17A, ACAP3, ACTR3, AIFM3, ANAPC11, ANAPC2, ARHGDIA, BAD, BLCAP, BORCS6, CAPS, CARNS1, CCDC71, CD37, CDV3, CLCN7, COL18A1, COPB1, DDX10, DHX15, DNAJC28, DNASE1, DPM1, DPP7, DSCAML1, DUS3L, EXTL2, FAAP100, FAM13C, FUZ, GAMT, GINS1, GJC2, GPBAR1, GPS1, HECTD3, HEXD, HMGN4, HNRNPDL, KIF1C, LENG8, LIMS2, LIPE, LLGL1, LMF1, MAP6D1, MED27, MICALL1, MIEF2, MLC1, MPV17L2, MTMR6, MVB12A, MVD, MYL9, MZT2B, NAA80, NACC2, NDOR1, NDUFS7, NKIRAS2, NUDT16, OBI1, OPLAH, OSER1, PAK4, PCDHGB5, PEMT, PEX16, PFKL, PIGQ, PLEKHG1, PLXNB3, PRKCSH, QTRT1, RALB, RFNG, RGS11, RNF166, ROGDI, RPS15, RTKN, SCAMP4, SCARB1, SEC61B, SELENOM, SH3GLB2, SHANK3, SHKBP1, SLC12A9, SLC52A2, SLC75A1, SPHK2, ST8SIA4, STX2, TELO2, TFB2M, TKT, TMC6, TMEM161A, TMEM259, TMUB2, TRAF7, TRMT2A, TSC22D4, TSPO, UCP2, VPS9D1, VWA1

Column: 41467_2025_56715_MOESM2_ESM.csv--Unnamed_6
Genes (51): AGBL5, AHCYL1, AKAP10, ALG2, ANTXR1, AP5B1, APCDD1, ARHGAP39, ARHGEF4, CASKIN2, CCDC97, CCND3, CDADC1, CDK5RAP2, CLIP2, DAP, DPH3, EHD2, ENTPD2, FAM107A, FKBP4, GPT2, GRAMD4, HAUS5, INO80, ITGB4, KAT5, MAN1B1, MAPK4, METTL6, MTSS2, MYOM1, NELL1, PALM, PCDH10, PLCB3, PLCD3, RACGAP1, RASGEF1B, RDX, RFX2, RXRA, SEMA4B, SLC14A1, SNAPC5, TOMM34, TPCN1, TUBGCP5, TXNDC15, UBAP1, USP15

Column: 41467_2025_56715_MOESM2_ESM.csv--Unnamed_7
Genes (53): ABHD2, ANKZF1, ATP2B1, CACNB3, CCDC51, COMMD1, CPT1C, CSNK1A1, DGKZ, DHPS, DTX3, EGLN2, EIF2B4, ELP5, EPG5, FAM131A, FKBP8, GDPGP1, GNB1L, GSPT1, HK2, HSD11B1L, IFI16, ITGA6, KBTBD4, LAPTM4B, LRRC47, NGRN, NID1, PELI2, PIK3C2A, PMM1, PPFIBP1, PRKCH, PSME4, RAB11A, RAD23A, RECQL, RHOJ, ROS1, SLC43A3, SLC7A5, STIM1, STOML2, SUMF1, TERF1, TGM2, TM2D3, TM9SF3, TMEM42, TNIP1, WDR54, ZFY

Column: 41467_2025_56715_MOESM2_ESM.csv--Unnamed_8
Genes (85): ADAM10, AGAP3, AHNAK, AKAP12, ANKRD28, AP3M1, ARFGEF1, ARFGEF2, ATF2, ATP13A3, ATRN, BAZ1B, BMPR2, CFAP20, CKAP5, CSMD3, DDI2, DDX3X, DNAJC3, EBNA1BP2, EFR3A, ERMP1, ETV5, FAM199X, GPR107, GSTK1, GUCY1A1, HECW2, HLCS, INTS11, IREB2, ITFG2, ITIH5, JMY, KCTD4, KIFC2, KLHL42, LARP1, LMBRD2, LPGAT1, LUZP2, MDM2, MEGF9, METAP1, MGAT5, MSI2, NANP, NT5C3A, NUFIP2, PDZD8, PIK3CB, PRRC2B, RAD21, RAD9A, RALGAPA2, RIC1, RNASEH2C, ROCK2, RTN4, SCAPER, SELENOI, SETX, SF3B4, SKIC3, SLC24A2, SLC31A2, SLC38A1, SLC4A4, SMG7, SON, SYT11, TAOK1, TATDN2, TIPARP, TMOD2, TRIR, TRPM3, TTBK2, TUT7, U2AF2, UBR3, UBR5, UHMK1, VPS41, ZNF286A

Column: 41467_2025_56715_MOESM2_ESM.csv--Unnamed_9
Genes (136): ACACA, ADCY7, AFF3, AP3D1, ARF4, ARPP19, ATG2A, ATP6V1G1, BAMBI, BCR, BZW1, CANX, CAPN5, CBFB, CCAR2, CDC42, CDC42EP4, CELSR2, CNST, CPTP, CRIPT, CRISPLD1, CRTC1, CYTH3, DAGLA, DCTN6, DCUN1D1, DGKQ, DNAJB9, DNAJC14, DYNC2LI1, EXPH5, FAM135B, FBXO3, FBXO42, FUBP3, GLG1, HELZ, HINFP, HMGB2, HNRNPC, HSP90AA1, HSPA8, HTATSF1, KCNQ2, KDELR2, KIAA1549, KRR1, LETM1, LLPH, MCM3AP, METAP2, MICU2, MT-ND3, MTOR, MTPAP, MXI1, NAE1, NALF1, NKAPD1, NPM1, NRBF2, NRXN1, NRXN2, NSL1, NUDT15, NUDT9, OAT, OGA, OGFOD1, PAOX, PCDH17, PDCD10, PDE12, PDIA3, PES1, PFN1, POLR3F, PPP2R3C, PPP4R3A, PTPRS, PYROXD1, RABGGTB, RAP1B, RAP2C, RHPN1, RPL36AL, RRAGC, RTN1, RWDD1, SBDS, SEC22B, SELENOT, SERPINE2, SEZ6L, SH3BGRL, SLC35A1, SLU7, SMNDC1, SORCS3, SPARCL1, SPRY1, SPTLC1, SYT9, TACC1, TATDN1, TBC1D23, TBC1D9B, TECPR1, TM9SF2, TMEFF1, TMEM167A, TMEM218, TMPO, TNFRSF21, TNPO2, TRAPPC11, TRIO, TRMT1, TRMT6, TTC7B, UNC119B, VAMP7, VPS37A, VPS53, WDR11, WWP2, ZBED5, ZBTB2, ZC3H7B, ZCRB1, ZDBF2, ZDHHC6, ZNF596, ZNF7, ZNF862

Column: 41467_2025_56715_MOESM2_ESM.csv--Unnamed_10
Genes (120): AAAS, ABI3, ABLIM1, ACTA2, ALDH3A2, AQP4, ARFGAP3, ARPC1A, ASCC3, BCL7A, BIN2, C1QB, C1QC, C3, CAP1, CAPG, CCR1, CD52, CD53, CD74, CDH2, CNKSR2, COPG2, CSF1, CSF1R, CTSC, CTSS, CTSZ, CX3CR1, CXCL16, CYB561A3, CYFIP1, CYTH4, DOCK8, F11R, F2R, FBXO32, FCER1G, FGD2, FGL2, FHOD1, FKBP15, FMNL3, FTH1, GANC, GASK1B, GCC1, GIMAP4, GNB4, GNS, GPC4, GPSM3, GRIP2, GRM7, HCLS1, HIPK1, IRF8, ISLR2, ITGAM, ITGB2, KCND1, KCNMB1, LAIR1, LAPTM5, LAT2, LCP1, LMO2, LPAR5, LRRFIP2, LRRTM1, MAP3K7, MLXIPL, MPEG1, MS4A7, NASP, NCOA1, NLGN4X, NSD3, NT5C2, OLR1, ORMDL2, P2RY12, PALD1, PDE4A, PLCB2, PLCG2, PLK3, POFUT3, PTPN6, RAP1A, RBFOX3, RNASEH1, RNASET2, RNGTT, ROM1, S100A6, SCCPDH, SELPLG, SERPINB9, SEZ6, SIGLEC5, SLC2A5, SNX22, SPAG9, SRGAP2, TGFB1, TGFBR1, TMEM65, TMIGD3, TNFRSF1B, TREML1, TRIM25, TRIM52, TYROBP, VAT1, VMO1, VSTM2L, WDR83OS, XRCC5, ZNF142

Column: 41467_2025_56715_MOESM2_ESM.csv--Unnamed_11
Genes (552): ABCD1, ADAP1, ADGRB1, ADGRL1, AGL, AHDC1, AIMP1, AJM1, AKAP8, AKIRIN1, AKT2, ALDH16A1, AMPD2, ANAPC13, ANGPT1, ANO8, AP5Z1, APBB1IP, APH1B, APOE, ARCN1, ARHGAP22, ARHGAP33, ARHGEF1, ARHGEF7, ARL4C, ARMC5, ARVCF, ASCC2, ATN1, ATOSB, ATP2A3, ATP6AP1, ATXN2, AUTS2, B3GAT1, B3GNT9, B4GAT1, BAHCC1, BCAR1, BCL2L1, BICRA, BORCS5, BPNT2, BRAT1, BRD1, BRF1, BRSK1, BSG, BST2, BTN2A2, BYSL, CA4, CABP7, CACTIN, CADM4, CAPN15, CASKIN1, CAST, CAVIN1, CBX1, CBX4, CC2D1A, CCDC124, CCDC127, CCDC32, CCDC85B, CCDC86, CCDC88B, CCDC9, CCT2, CCT5, CEP131, CERKL, CFAP410, CHAD, CHD1L, CHERP, CHFR, CHL1, CHMP6, CHPF, CHRAC1, CHST11, CHST12, CIC, CLPP, CNOT12, CNOT3, COQ3, CORO1B, CPLANE1, CPNE1, CRB2, CREBZF, CRIP2, CRTC2, CSK, CSNK1G2, CST3, CSTB, CTDP1, CTNND2, CTU2, CYB5R3, DACT3, DBNDD2, DCPH1, DCTD, DDHD2, DDR1, DDT, DDX49, DDX54, DENND1A, DFFB, DGCR6L, DHRS1, DHX37, DISP3, DLGAP3, DLGAP4, DLL1, DNAAF5, DNAJC24, DNAJC30, DNER, DNM2, DOHH, DOP1B, DPP9, DPYSL4, DUSP7, DUSP8, DVL3, DYM, DYNC2I1, DYRK1B, E4F1, EEF1D, EFS, EGFL7, EHD1, EIF2AK1, EIF3B, EIF3J, EIF4G1, ELAVL3, ELF3, ELFN1, EMC6, ENGASE, ENO1, ERO1B, EVI5L, EXTL1, FADD, FAM174C, FAM181B, FAM193B, FAM3A, FANCL, FARSA, FBRS, FBRSL1, FBXL16, FBXL19, FBXO46, FBXW5, FGF1, FGFRL1, FKBP2, FOXP4, FRS3, FSCN1, FUT8, GAD2, GAL3ST1, GALNT2, GAS2L1, GATAD2A, GDF1, GINM1, GLIPR1L2, GLT8D1, GNA11, GNAZ, GNPDA1, GNPTG, GPANK1, GPBP1L1, GRAMD1A, GSE1, GTF2F1, GTPBP1, GTPBP3, GUK1, GYG1, H2AJ, H2AX, HCFC1, HDGFL2, HIRIP3, HNRNPA0, HNRNPUL1, HS6ST1, HSPA12B, HSPB1, HSPH1, HTR2C, ID4, IDO1, IFIT1, IFNGR2, IFT88, IGSF8, ILRUN, INF2, INPPL1, INSYN2A, IPPK, IQSEC3, IRF9, JAG2, JARID2, JPH3, JRKL, JUN, JUND, KANK2, KAT7, KCNIP2, KDELR1, KDM6B, KHSRP, KIF7, KLF15, KLHL5, LIMS1, LINGO1, LMF2, LMNB2, LMTK1, LMTK3, LONP1, LPAR1, LRFN3, LRFN4, LRP3, LRPAP1, LRRC27, LRRC45, LRRC4B, LZTS2, MAD2L2, MAF1, MAMLD1, MAP1S, MAP2K2, MAP2K5, MAP3K10, MAP3K11, MAP7D1, MAPK7, MAPRE2, MAST3, MAZ, MBD3, MBD6, MED15, MED16, MED19, MED25, MED31, MEF2D, METRN, MEX3D, MFN2, MGAT3, MGRN1, MIB2, MICALL2, MIF, MINDY1, MIPEP, MKNK2, MLXIP, MN1, MNT, MON1A, MOSPD3, MPST, MRGBP, MRPL16, MRPL34, MRPL51, MRPL57, MRPS26, MRTO4, MSI1, MSRB1, MX1, MXD4, MYDGF, MYH11, MYH7B, MYRF, NBR1, NCK2, NCKAP5L, NCOA2, NCOA6, NCOR2, NDP, NDUFAF1, NELFA, NFKBIL1, NKX6-2, NME3, NOL3, NOL4L, NOP53, NOP56, NOS1AP, NOS3, NPAS2, NPAS3, NPDC1, NR1D1, NR1H2, NR2F2, NSUN5, NTM, NUDT8, OSBPL2, OSBPL5, OSTC, PAF1, PAGR1, PAQR4, PCF11, PCSK1N, PDHB, PDIA6, PDZD4, PER1, PEX2, PGAP2, PHF11, PHF12, PHRF1, PHYH, PITPNM1, PITPNM2, PKD1, PLAA, PLCH2, PLEKHO1, PM20D2, PNPLA2, POLD3, POLR2C, POLR3C, POLRMT, PPDPF, PPFIA3, PPP1R12C, PPP1R14A, PPP1R14C, PPP1R16A, PPP1R18, PPP1R37, PPP1R9B, PPP6R1, PPT1, PRCP, PRKAG2, PROSER1, PRPF38A, PRR12, PRR14, PRRT1, PSMD10, PTBP1, PTGER3, PTH1R, PTPN23, PTPN9, PTRHD1, PURA, PXK, RAB11B, RAB7A, RABL6, RADIL, RAI1, RALGAPB, RASSF7, RAVER1, RBBP7, RBM14, RECQL5, REPIN1, RERE, RETREG3, REXO1, RFX1, RGL3, RGMA, RGS12, RHOB, RNF121, RNF44, RPL15, RPL37A, RPL7L1, RPS6KB2, RPUSD4, RTL8B, RTL8C, RYR1, SAFB, SAFB2, SALL3, SCAND1, SCPEP1, SEMA4G, SF3A2, SGCE, SGPP1, SGSM3, SGTA, SH3BP2, SHANK1, SIPA1, SIPA1L3, SIRT6, SKI, SLC25A17, SLC32A1, SLC37A4, SLC40A1, SLC41A3, SLX9, SMAD4, SMC6, SMYD5, SNAPC4, SNRPA, SNUPN, SOX21, SPAG5, SPG11, SPPL3, SPRY2, SPRYD3, SRSF7, STK11, STRADB, STRN4, STX4, SUCLG2, SUGT1, SVBP, SYNDIG1L, SYVN1, TACC2, TAF11, TAF13, TAF1C, TAF4, TANGO2, TBC1D5, TBKBP1, TCF15, TCF7L1, TCTN2, TDRD7, TEPSIN, TFEB, TLE2, TMCO6, TMEM115, TMEM151A, TMEM229B, TMUB1, TNK2, TOP3B, TOR1AIP1, TOR2A, TPRN, TRABD, TRAPPC12, TRIM8, TRIOBP, TSHZ1, TTC27, TTC9C, TTYH3, TXNDC11, TYW2, UBALD2, UBE2J2, UBXN1, UCHL5, UCKL1, UCN, ULK1, VAPB, VCP, VEGFB, VLDLR, VPS13D, VTA1, WASF3, WBP4, XAB2, YTHDF1, YWHAQ, YY1, ZBED1, ZBED8, ZBTB17, ZBTB45, ZC3H18, ZC3H4, ZDHHC14, ZDHHC8, ZFP36L2, ZFPM2, ZMIZ1, ZNF205, ZNF219, ZNF224, ZNF263, ZNF276, ZNF316, ZNF358, ZNF414, ZNF48, ZNF503, ZNF574, ZNF579, ZNF581, ZNF598, ZNF653, ZNF668, ZNF746, ZNF768, ZNF875, ZNRF3, ZYX
